Paper: PMC6388971
Source: Rummagene, which extracts columns of genes from supplementary tables. Genes are given as human symbols even where the study used another organism, and not in the table's order.

Column: cmar-11-1725.nxml--E2F_subunits
Caption: in 20 types of cancer compared with adjacent nontumoral tissues. Noticeably, as shown in **Table 1**  Significant upregulated expression in transcription level of E2Fs between HCC and liver tissues (ONCOMINE database)E2F1E2F2E2F3E2F5E2F7E2F8
Genes (6): E2F3, E2F1, E2F5, E2F2, E2F7, E2F8
